Source: Rummagene, which extracts columns of genes from supplementary tables. Genes are given as human symbols even where the study used another organism, and not in the table's order.

Genes (40): ARF1, AURKC, BANF1, BCAR1, BCL2, BRAF, BTRC, CAB39, CBL, CD2AP, CD3G, CDC25C, CDC42, CDK16, CDK6, CLSPN, E2F1, EIF3J, EIF4E, ELF4, GRB2, GSK3B, HDAC3, HSPA5, INCENP, MAP2K1, NCK1, NHERF1, NR1I2, PIK3R1, PIN1, PLCG1, RAF1, RASA1, SMAD4, SP1, STAT3, STAT6, UBE2D2, UTRN
Column: cd-23-0669_supplementary_table_s2_suppst2.xlsx-Details_Multipathway-Unnamed_12
Caption: PTMScan data tables  Click here for additional data file

Paper: PMC10618744
